Paper: PMC8809252 (part 4 of 4)
Gene lists read by software from the paper's tables and supplementary files (Rummagene). Names were converted to human gene symbols, whatever the organism studied; row order is not kept.

Column: mmc3.xlsx-Human_CV_EC_DEGs-Unnamed_0
Genes (221): SRPX, CD74, DPYSL3, CDH5, JAM2, EDN1, ZNF423, RSPO3, NPR1, PRUNE2, SLC9A9, RAB3C, LDLRAD3, EMCN, SH3BP5, FCN2, PLCB1, SRGN, IRAK3, RAB31, GYPC, PDE10A, NBEA, DISC1, FAR2, TCF4, TIMP3, RIPOR2, NOTCH4, ACER2, DNASE1L3, PTPRE, WWTR1, PITPNM3, FILIP1, AFAP1L1, SFMBT2, GPM6A, GNA14, SLC8A1, MECOM, CACNA1C, IFI44L, HIF3A, COTL1, CSGALNACT1, STAB2, RBMS3, RBMS2, SYT15, PTGIS, PREX2, C1QTNF1, ITGA9, CTTNBP2NL, PLXND1, BTNL9, SMTN, CD4, OSBPL10, ROBO2, BMP6, MTCL1, GABBR1, ARL4A, BMPER, PGM5, FLI1, ST6GALNAC3, NPY1R, MYO10, SLC44A2, GBP4, GDPD5, FBXL7, ZNF521, RECK, MAML2, ZBTB46, RHOJ, SEC14L1, TAMALIN, ARHGEF6, NXPE3, C7, IFI16, HEG1, NOSTRIN, PRSS23, SHE, MAP3K8, VWF, SH2D3C, KCNIP4, TIMP1, GRAPL, NRP2, ZNF43, DLGAP1, IGF1R, DYNC1I1, TSPAN18, CCSER1, PELI2, EGFL7, LXN, NOVA2, CNTNAP3, LIFR, NRG3, IL33, SHROOM4, ETS1, PTGS1, ABCG1, ADGRL4, GNB4, NPAS3, KALRN, ROBO4, CAVIN2, ZFPM2, ABCC1, HOXB3, ATRNL1, ARHGAP28, MMRN2, FGD5, CRHBP, VASH1, EML1, PKHD1L1, HS3ST1, ELK3, IGFBP3, PDE2A, PLCXD3, SMAD9, PIK3R3, RELN, SLC25A36, PRKCB, ARHGAP31, PDE4D, ZNF462, ITPRIP, ENTPD1, BMX, MEF2C, LDB2, CYYR1, GIMAP5, CNTNAP3B, CRIM1, ENG, ST8SIA6, DGKG, NPDC1, FCN3, LHFPL6, PCSK5, COL5A1, AKAP12, HLA-E, ARAP3, FCGR2B, FLT1, MYCT1, PTPRB, TOX2, ZEB2, RFTN2, ADGRF5, CLEC1A, TEK, SPARC, SHANK3, IGFBP7, PPP1R16B, NUAK1, NR2F1, GIMAP8, MEIS2, PCDH7, CHN1, NOD1, SH3RF3, TMCC3, F2R, MMRN1, NOVA1, RUNX1T1, SEMA6A, WIPF1, RARB, TPM4, FGFR1, HDAC9, PCED1B, P3H2, CALCRL, PELI1, AKT3, PLAC8, INPP5D, ERG, HIF1A, NLRP1, IL1R1, TRERF1, PRICKLE1, RNASE1, AKAP19, EPB41L3, CTBP2, PXN, HSPG2, SMAD6, COL4A2, VAV3, RAMP3

Column: mmc3.xlsx-Human_Cholangiocyte_DEGs-Unnamed_0
Genes (143): KLF5, LYPD6B, CNTN4, FAM171A1, ELF3, DCDC2, BACE2, NBEA, ZNF43, SYNE2, CASR, BCL2, SLCO3A1, DSCAML1, GSTP1, KCNJ15, MAPK10, PRICKLE1, LGALS3, KCNH8, RASSF9, PLA2R1, VCAN, EPB41L1, MTCL1, PDGFD, TM4SF4, CRIM1, PPP2R2B, MYO10, NAA38, BIRC3, KRT7, RUNX1, ABCC1, GABRP, ATP1A1, SEMA6A, GMPR, FRAS1, FGFR2, CMTM7, CALM2, ANK3, PMEPA1, RALYL, AQP1, CPD, SEMA3E, CDH6, PDE7A, MAP2, RPS27, VEPH1, ANXA4, ZNF462, VTCN1, CITED4, SLC4A4, RAVER2, ARRDC2, DEFB1, KLHL29, DSCAM, MAML2, PKHD1, JAG1, CTNND2, KRT18, RHEX, AKAP7, KCNQ1, SOX4, FOS, TESC, SPINT2, CPM, LRRC1, FGFR1, IGF2BP2, SLC12A2, PRKX, GLIS3, ARHGEF3, FGF13, RPL41, GRAMD1B, CTBP2, STXBP6, MUC6, SH3YL1, PTPN14, COL4A2, AGPAT4, TMSB4X, FLRT2, PPDPF, LRRC7, PTCH1, SCGN, ITGB8, ACSM3, SLC45A4, CFTR, SEL1L3, EHF, SLFN13, FAIM, SNAP25, PCLO, KRT19, TM4SF1, WWTR1, FREM1, SLC5A1, ARHGAP24, CCL28, S100A6, CALN1, PLPP2, FXYD2, RPS12, TTN, C12orf75, BICC1, PARP8, ANXA2, KCNJ16, SLC25A36, MBOAT1, RBMS3, IGF1R, SFRP5, CHST4, ACSS1, PROM1, ALKAL2, GULP1, EFNA5, SEMA6D, PTPN13, MFSD6, CLDN10
